Source: Rummagene, which extracts columns of genes from supplementary tables. Genes are given as human symbols even where the study used another organism, and not in the table's order.

Genes (495): IFIH1, NOTCH2, EDN2, TNFSF13B, STOM, SLC5A5, CASP4, COX6B2, NFKB2, PEA15, NLRP3, HLA-E, CXCL10, ASAP1, GLI2, WDR44, FLT3LG, STEAP4, MT2A, CXCL1, OSMR, SERPINB2, LGALS9, BNIP2, NCK1, SSPN, ARID5B, LAMB3, ADAM9, IRF9, APOBEC3G, SHISA5, EPB41, LAMC2, PLD1, MAP1LC3B, IFIT1, CSF2, TFPI, C1R, CLK4, SPRY1, PRNP, CD274, STAT4, EXT1, DAB2, TGFB2, SLC6A9, ANKRD1, NMI, TPM4, SGPL1, PTPRJ, RPS6KA2, ST3GAL1, RAB8B, FAS, CP, LCN2, BCL3, SH2B3, FBXO32, HBEGF, JUNB, IL23A, SRGN, PLK2, COL9A2, PTGS2, PPP1R18, BHLHE41, ST6GALNAC3, CBLB, IFITM1, BBS12, TPK1, CMPK2, CLK1, BTG2, BMP2, GJB3, SMAD1, PPARD, ARRDC4, STYK1, GDF15, TRIM22, GCKR, DUSP1, TNFRSF1B, NAMPT, GJB4, PPP2R3C, IL2RG, STK4, TRERF1, ST6GALNAC5, NEDD9, IL4I1, DHRS3, G0S2, PIM1, GCA, SERPINE1, THBS1, RAPGEF5, XDH, HRH1, S1PR2, PIK3AP1, WARS1, IL10RB, DUSP5, SERPINB9, CFB, PRKD2, PSMB8, IRF1, FOSB, STAT5A, MORC3, ARFGAP3, EIF2AK2, PPP3CC, TGIF1, CD55, SLC34A2, IRAK2, IL24, IL1RAP, MAFF, BCL2L1, ITGA5, CEP120, PCK2, PML, RIPK2, TLR1, IL12A, LEPR, PLSCR1, PRDM1, ETS1, CYP24A1, NOD1, NPC1, TNFRSF25, MTHFD2, ZHX2, DAPP1, AKAP12, IFIT2, RUNX2, EREG, REL, LHFPL2, TNFAIP3, IL6, EGR2, SLC1A3, KLF9, TMEM106A, KLF4, BST2, CYP1B1, TNFRSF10B, TRIP4, BIRC2, NCOA1, TRAF1, CDC42EP3, IRF7, ZBTB2, BDKRB2, CARD11, GBP1, IFI35, DDIT4, CAB39, CDKN1A, UBA7, CD2AP, PLAU, RRAGC, PDE10A, SQSTM1, CCL22, HERPUD1, TLR2, TRAF3IP2, SULT1C2, RBCK1, NKX3-1, CCL2, BTG1, BCAT1, FOXO1, ISG15, JUN, SLC9A1, IFNGR1, PELI1, IL13RA1, PLCG2, PLA1A, MYOF, IRF5, GPR132, KDM6A, RND1, BMF, PLAUR, PLA2G4C, TLR6, TGFA, AREG, OAS2, CXCL3, GTPBP2, ADAMTS4, ECE1, VEGFC, H6PD, ARHGEF2, ADRB2, RUNX1, KLF6, PIK3CD, LATS2, MRAS, PKP1, GIMAP2, MAML2, ETV6, VAV1, UVRAG, F3, TTC9, TXNIP, GNB4, PTK6, UBC, JAK1, ATP2A3, POLR3GL, PTGER4, GADD45A, OPRL1, IER3, EGLN3, RALGDS, ANGPTL4, SOCS3, SAT1, ZFP36, HFE, PTPN2, SOD2, ADORA2A, KYNU, IDO1, ALDH1A3, CASP7, HLA-F, GAL3ST4, S100P, MPZ, BCL2L14, LIFR, MEIS1, NFKBIE, GSDMA, RCAN1, FZD4, ITGAV, KRT16, RAC2, TRAF6, DDX5, UGCG, RAPGEF1, SH3GLB1, ZEB1, USP6NL, TAF4B, CCL5, MUC1, PPP1R15A, SERPING1, UBE2L6, CASP1, BCL10, SYNJ1, RGS10, GK, NOS3, ADCY4, HLA-C, ZEB2, PLK3, DUOX2, KLF7, ALOX5, SLC5A1, RASGRP1, XBP1, MXD1, CALD1, FGD4, BCL2A1, ABCG1, RIPK1, GADD45B, SEC24A, IL18, SNAI2, NFE2L2, OGT, ATF3, CFLAR, NFATC2, IFI16, SERTAD2, BIRC3, LIF, KMO, AHR, CXCL11, PTX3, ANXA3, STK38L, TNFRSF9, FGF2, IL1A, C19orf12, NGFR, GATA6, STAT1, LTB, C1S, RIGI, INHBA, PTK2B, STAT2, PSMA6, BAZ1A, SLC1A5, GPRC5A, PGM5, SSTR2, NFKBIA, TLE3, SOCS2, IL1B, FOSL1, LGALS9C, TNIP1, FOS, SIK1, NT5C2, IL15RA, GAB2, CYP2J2, IL10RA, NCOA7, CYLD, BACH1, ADAR, BMAL2, TNXB, IFNB1, KLF10, SAMSN1, HMOX1, CD22, POLK, ASS1, ANAPC10, QKI, SSH1, PARP4, UPP1, DCLRE1C, TNFSF10, FA2H, PIK3IP1, TRIM5, CASP10, SH3BP2, LYN, DOCK5, IL4R, TYMP, NAV3, TAB2, AMIGO2, CLMN, PTGER2, SETDB2, UBE2B, SGK1, BBC3, HLA-DQA1, PAK2, TBK1, SERPINB1, B4GALT1, CHST11, C3, TNFRSF11B, ERN1, PARP8, TICAM1, COL4A1, CXCL2, RASGRP3, RSAD2, TK2, GATA3, GTF2B, IFNGR2, CD68, PDE4B, IRF2, SYNPO, SMAD7, ITPKC, IFNAR2, FEZ1, JAK2, RNF144B, SAA4, ACTR3, SPRED1, APH1B, YPEL5, ITGAM, SKIL, MET, CARD14, UNC13A, HIVEP2, CXCL5, IFIT3, B3GNT5, NOD2, RELB, ICAM1, COL4A2, ADM, C9orf72, NR3C1, ST6GAL1, MCL1, TAOK3, CLDN1, NFKB1, EPHB2, DTX3L, PTAFR, NCF2, TLR3, CCL17, FOSL2, CSF3, PDGFB, ITGA2, RASSF1, CCL20, ADAMTS1, DHX58, BHLHE40, LAMA2, HDAC9, TAP1, IL15, CX3CL1, TNF, NLRP1, PAX8, MLKL, VDR, EGR1, PMAIP1, TEK, CSF1, MTF1, TANK, MX2, FST, MAP3K8, BCL6, EPS15, RAB9A
Column: 41598_2021_82221_MOESM6_ESM.xlsx-Terms_with_Genes_C3_SARS-Calu3-Unnamed_6
Caption: though more prominently in c3 and c8 (Fig. 7a, Table S2, Supplementary Data S4, **S5**)  Supplementary Information 6

Genes (547): DCP1B, PDE10A, UGCG, IL24, EGR2, ECE1, GBP1, CXCL5, NFKB1, SETD2, SIAH1, TNKS, RNF216, CEP120, LATS1, TYMP, TUBB2B, CASP1, CCL2, OAS2, CREB1, OXTR, ST6GALNAC3, PHLDA1, NCOA1, BHLHE40, C1S, TLE3, SPRY2, BMF, RRAGC, OSMR, IFIT2, WASF2, NLRP3, KDM6B, PLK3, CLK4, TJP1, BST2, PER2, NEK3, CEP104, KLF9, MCPH1, CSNK1G3, CBLB, TGFB2, RAB8B, TUBE1, ZFHX3, POLK, SLC1A3, CDKN1A, TK2, PML, SLC34A2, CYLD, ZNF462, MLKL, THBS1, BNIP2, IRF2, HLA-E, MAP3K8, CALD1, ARRDC4, ETS1, RASA1, LGALS9, REST, TTBK2, ACVR2A, SH3BP2, SOCS2, MAP4K4, RUNX2, BCAT1, GADD45A, DOCK5, GATA6, IL2RG, RAPGEF2, IL15RA, LYN, HLA-DQA1, HIVEP2, EIF4B, FEZ1, COXFA4L2, ALOX5, CSF3, TEK, CYP1A1, MAP4K5, GCKR, UNC13A, TAB2, RPS6KA2, EEA1, RBM5, TAF4B, NEDD4, TAB3, IL6, PRDM1, ADORA2A, TPM4, RIGI, HLA-C, TNF, AZI2, CASP7, SAV1, DAPP1, CASP10, ERN1, SAMSN1, SYNPO, BHLHE41, FOSL2, RALGAPA1, SLC38A2, ICAM1, ARID4B, LIF, PTX3, SOD2, ZHX2, SH3RF1, EXT1, PRNP, LATS2, GATA3, PGM5, IRAK2, RAPGEF1, TERF2, MBTPS2, MAML2, FGD4, CD274, CHST11, S1PR2, PIM1, NOD2, SEC24A, GAL3ST4, GPR132, GRB10, LTB, PELI2, AMIGO2, BIRC2, ATF1, POLR3GL, SPEN, RNF41, RAB21, ITGAV, EPS15, MX2, CASP4, CD68, NCK1, TLR3, CXCL2, NFKBIA, EZH1, FST, IRF1, RNMT, NR3C1, DUSP5, SERTAD2, PPP1R18, TLR6, PHLPP2, PDE9A, PER1, STEAP4, DDX5, KANSL1, ZFX, SLC6A9, COL4A2, RND1, BTG1, ALDH1A3, CP, TLR2, CXXC4, HBEGF, NAV3, INHBA, ATF3, BCOR, IL12A, CREBBP, ITGAM, INTU, OTUD7B, CD55, RELB, SH2B3, CX3CL1, KYNU, CLK1, OPRL1, TNFRSF9, CCL5, WNT9A, ZEB2, WDR44, AKAP3, SSTR2, MDM4, FBXO32, DLL1, JUN, NLRP1, G0S2, TCF7L2, NOS3, MAFF, FOS, PPP2R3C, VANGL2, PLA1A, BCL2A1, ARFGAP3, SULT4A1, BACH1, SMAD7, NCOA7, LPP, CEP63, COL4A1, BCL6, GLI2, ITGA5, APOBEC3G, TPK1, TRERF1, VAV1, MAP3K13, CRY2, BIRC3, IFNAR2, DUSP8, MYOF, MYEF2, STAT5A, CSF1, ST6GAL1, IL15, CEP170, XIAP, GAB2, CXCL10, PLCG2, FGF2, TNFRSF11B, C1R, MAFK, MTF1, BDNF, ADAMTS1, TNFSF13B, SKIL, GABARAPL2, MEIS1, TRIM22, BMP2, GADD45B, PTGER2, DCP1A, INSR, CLTCL1, LIFR, ADAMTS4, CCL17, RCAN1, NEDD9, UVRAG, JAK2, PIK3CD, DAB2IP, AKT3, EPHB2, HLA-F, CHD2, SIK1, RASSF1, AHR, IRS2, CLASP1, JMJD1C, ASAP1, FLT3LG, KLF10, ZBTB2, SRGN, CDC42EP3, STAT4, PELO, PLAU, CCL22, NFE2L2, MEF2D, RAC2, TRIO, PARP8, CD22, STK38L, NFKB2, PDGFA, MT2A, HDAC9, UBA7, TMEM106A, RIPK1, IL17RD, PLXNA2, VDR, TRAF6, FRS2, KLF4, ZEB1, PLK2, ABCG1, NKX3-1, MRAS, SOCS3, NFAT5, RSAD2, ITGA2, DHRS3, IL1RAP, MACF1, ULK2, PIK3CA, PIK3IP1, NAP1L1, CNOT12, TNIP1, MAFG, ETV6, PPP2R5B, IL4R, RUNX1, PTK2B, QKI, SGK1, IL1B, ADCY4, EIF5A2, BBS12, PDGFB, SERPINB9, SLC2A12, PGBD5, JAK1, YPEL5, IL13RA1, PIK3AP1, GID4, UBE2H, CREB5, GIMAP2, MAP1B, DYNC1LI2, NOTCH2, VAMP2, ST6GALNAC5, RGS10, LEPR, GNAL, SETD5, IFIT3, XBP1, DAAM1, FAS, JUNB, RASGRP3, SYNJ1, PTGER4, CERT1, IDO1, PTPRJ, JAG1, CXCL11, HRH1, REL, STOM, SH3BP4, PRKG2, B4GALT1, FOXO1, F3, PNPLA8, SH3GLB1, NGFR, ADRB2, CYTH3, IFITM1, PRKCE, BDKRB2, NFATC2, ARID5B, SMAD3, PELI1, EGFR, RALGDS, SERPINE1, PRTG, TAOK3, LHFPL2, INO80D, SSH1, RAD50, GJC1, CFLAR, DGKE, TFPI, FOXO3, STK4, ABL2, ELK4, MAP1LC3B, ZNF516, DUSP1, CFL2, RNF111, STAT2, DUSP16, ACTN2, TRIM5, TNFAIP3, KLF7, NR1D2, GABARAPL1, GABBR1, RAPGEF5, TLR1, GNAQ, IL4I1, TMOD1, KDM5A, DAB2, AHRR, C3, ANGPTL4, PLAUR, SSPN, IL10RA, C19orf12, DHX58, ANKRD1, APH1B, ST3GAL1, PDE4B, TXNIP, MPZ, FOSB, NCF2, HMOX1, EEF2, RNF144B, SYT1, SNAI2, ATP2A3, MCL1, RASAL2, WRN, TNFRSF1B, MAP2, GSDMA, IFIH1, KLF11, DLG4, TOB2, CDK6, IFIT1, EGR1, BTG2, CLMN, CMPK2, FZD4, KMO, DYRK1A, PTPRD, AKAP9, CACNG8, AKAP12, PEA15, CFB, HSPA1L, SALL4, GNB4, TNXB, EPB41, RICTOR, MORC3, DMTF1, NOD1, SPTBN1, SOS2, PPP3CC, IFNGR1, PLD1, CHST3, HERPUD1, LAMA2, PTGS2, PLSCR1, SOCS6, SETDB2, IRF5, TANK, VEGFC, ERRFI1, C9orf72, CYP1B1, SPRED1, CAB39, ZFP36, IFI16, RASGRP1, PPP1R15A, SMAD2, TRAF1, SERPING1, PTPN12, PTAFR, SMAD1, CARD11, ARHGEF2, KLF6, KDM6A, PLA2G4C, KAT6A, SPRY1, TNFSF10, ATG14, TRPC1, H6PD
Column: 41598_2021_82221_MOESM6_ESM.xlsx-Terms_with_Genes_C8_SARS-Calu3-Unnamed_6
Caption: though more prominently in c3 and c8 (Fig. 7a, Table S2, Supplementary Data S4, **S5**)  Supplementary Information 6

Genes (115): LAMC2, CCL20, IL1A, PLAUR, PTGS2, KYNU, PLA2G4C, VEGFA, JAG1, UPP1, BIRC3, ICAM1, CSF2, C3, IRF9, PDGFB, SOD2, DUSP1, CFB, FST, IRF1, ANXA3, HBEGF, CXCL2, BMAL2, TRIM25, NCF2, TYMP, B4GALT1, RNF41, SOCS3, LTB, IL23A, PRDM1, G0S2, COL4A1, ITGA5, PLSCR1, NCOA7, BTG1, TGFA, TNIP1, SLC5A5, IER3, IL6, TNFAIP3, IFIT3, ASS1, SAT1, ERN1, NFKB2, CSF3, SERPINB1, XDH, FOSL1, DTX3L, TLR2, GRB10, ALDH1A3, BCL2A1, LCN2, IFIH1, TRIO, VAV1, PPP1R15A, SMURF1, FEZ1, AMIGO2, IL1B, NKX3-1, ARHGEF2, C1R, SLC11A2, EFNA1, CXCL1, MTHFD1L, SPTBN1, GAB2, SERPINB2, RIGI, RELB, CXCL3, OSMR, ETS1, SMAD3, CYLD, IFNGR1, CSF1, DAB2, TNFRSF10B, STAT5A, NLRP1, UBE2L6, UBC, CXCL5, EIF5A2, CLDN1, LAMB3, C1S, GBP1, FLNB, LIF, ATF4, DUSP5, GK, IRAK2, NFKBIA, AKAP12, PLAU, NFKB1, CHST11, MAFF, IFNGR2, GTPBP2, INHBA
Column: 41598_2021_82221_MOESM3_ESM.xlsx-Pathways_w_Genes_up_all_three-Unnamed_6
Caption: We searched wikiPathways18 for enrichment of any of our SARS-CoV-2-associated gene sets (Supplementary Data **S2**)  Supplementary Information 3

Genes (430): MYOF, TRIB3, APH1B, NCK1, PARP4, TGFB2, BHLHE40, MXD1, MMADHC, TPK1, ERN1, IL11, TK2, AKAP12, RRAGC, PTK2, SLC9A1, GAB2, C9orf72, KDM6B, LHFPL2, ADORA2A, C1R, JAG1, MT2A, ASNS, TRAF6, RASGRP1, IRF5, EEF2, ST6GAL1, STX16, TRPC1, AHRR, KLF11, RNMT, PPP3R1, BCL10, ASAP2, GPT2, LPP, MAP4K5, PRKG2, COXFA4L2, DYRK1A, GABARAPL2, STAT4, ETS1, NR1D2, MAP1B, DUSP5, SOS2, GADD45A, SAV1, PLCG2, CACNG8, ZEB2, CDK7, STK4, EPB41, IFNGR1, ARHGEF2, YES1, RUNX2, NEK3, RAD50, OXTR, SH3GLB1, OSMR, ST3GAL1, FOXO3, MAP2, ANAPC10, DAAM1, DYNC1LI1, BMF, PTPN12, ACVR2A, PABPC1, CCL17, HMGA1, RASAL2, ABL2, CHST11, EIF2A, POLK, AZIN1, SMAD3, ABCG1, MRAS, ASS1, TSG101, LATS1, SPRY1, ANXA3, NOTCH2, DARS1, PTX3, TNFRSF9, GRB10, NAV3, ELK4, AJUBA, CLK1, RAB21, RAB8B, KDM5B, CCL5, RNF41, EGFR, IFNAR2, PRNP, ANGPTL4, PPP1R18, PEA15, KLF7, ULK1, PTPRD, ADAM9, CEP120, TFPI, TNKS, ZHX2, TNFRSF10B, WNT9A, RFK, SERPINE1, PDE9A, SALL4, GID4, MTHFD2, ST6GALNAC3, GTF2F2, PLA2G4C, INSR, AKAP9, SIRT5, BACH1, WDR44, BBS12, IMPA1, XBP1, EREG, ARRDC4, AKT3, FST, PCK2, GCA, GNAL, TUBE1, HERPUD1, WASF2, ATXN2, RASA1, MET, GSK3B, TUBB2B, KRAS, ITGAV, CLTCL1, DOCK5, EPS15, CSNK1G3, TRAF3IP2, ALG13, SIAH1, RIT1, ALDH1A3, B3GNT5, PPP3CC, SAT1, PRTG, SOCS6, UBC, RBCK1, CREB1, GFPT1, WRN, CD68, FOXO1, CCNH, MYEF2, CREB5, ACTR3, STOM, TPM4, JAK1, SPRED1, YPEL5, ECE1, PIK3IP1, KDM5A, DMTF1, CYP1B1, SLC1A5, CDYL, EPRS1, PIK3CA, EZH1, ITCH, PNPLA8, UNC13A, TTBK2, CHD2, PLAU, PLAUR, PPP2R2A, GTPBP2, ETV6, TOB2, GATA6, PTPN2, SERPING1, UBE2H, RGS10, ATG14, RAB9A, HLA-E, EXT1, BNIP2, PSAT1, KLF9, SLC5A5, OCLN, BTG1, TRIP4, QKI, ATF1, NPC1, ULK2, BMAL2, BIRC2, SLC16A1, GNAQ, CUL4A, INTU, DGKE, YWHAZ, TXNIP, NKX3-1, TCF7L2, COL4A2, SETD2, CYP24A1, MAPK6, CERT1, PARP8, VAV1, AHCTF1, CARD11, TEK, OFD1, PMAIP1, FLNB, TMOD1, MDM4, PTPRJ, PAN2, RAD52, CLDN1, RALA, NFKB1, MORC3, LEPR, EEA1, CDK6, TANK, STK38L, ITGA5, CTBP2, FGF2, IL1A, SOCS2, CD2AP, NCF2, FGD4, ATF4, NEDD4, PLD1, CSNK2A1, CEBPG, PRKCI, RAB5A, JMJD1C, NAP1L1, XIAP, BCAT1, PELI2, SRPK2, H6PD, SIAH2, SETDB2, SMAD1, SGPL1, SLC2A1, IL4R, GCC1, RAPGEF2, EIF4A2, ZBTB2, GABBR1, SH3RF1, SMURF1, CEP170, PHKA1, FLT3LG, POLR3D, VEGFA, UVRAG, POLR3GL, SH2B3, SRGN, DCP1B, FBXO32, CLMN, BRAF, MCL1, AZI2, C1S, GK, SSPN, MAML2, GTF2H1, CBLB, CDC42EP3, GABPB1, HRH1, IL15RA, TAB2, ZNF516, PPP1R15A, FUT1, PDGFA, DLG1, HLA-C, UBQLN1, C19orf12, RUNX1, KLF6, UGCG, PPP2R3C, LAMB3, GJC1, IL17RD, IL23A, TAF7, SLC38A2, DYNC1LI2, EPHB2, GABARAPL1, IL1RAP, NFE2L2, CSNK2A2, IL18, ZEB1, PRKCE, VAMP2, VDR, INO80D, PHLDA1, UBE2B, COL4A1, SH3BP2, SYT1, MAP4K3, CASP4, JUN, PAK2, SECISBP2, RASSF1, IL15, MACF1, COX6B2, IL10RB, ERRFI1, CFL2, FOSL1, IL13RA1, ARFGAP3, TMEM106A, UPP1, MAP3K13, SERTAD2, SLC38A1, PDE10A, AMIGO2, SQSTM1, CFLAR, MAP1LC3B, NCOA1, EIF4B, LRRFIP2, TAF4B, OGT, TNFRSF1B, CEP63, IFNGR2, CCL2, CD55, GADD45B, TMEM216, SPTBN1, ITGA2, RSL1D1, DLG4, MBTPS2, F3, TAB3, CEP104, BCL2L1, UBE2E1, BHLHE41, PTK6, FA2H, ATF3, SMAD2, CD22, RALGAPA1, TAF9, RPS6KA2, PIK3CD, REST, MTHFD1L, SNAI2, RPS27, ALOX5, DDIT4, ATP2A3, RRAS2, CLASP1
Column: 41598_2021_82221_MOESM3_ESM.xlsx-Pathways_w_Genes_up_A549-Calu3-Unnamed_6
Caption: We searched wikiPathways18 for enrichment of any of our SARS-CoV-2-associated gene sets (Supplementary Data **S2**)  Supplementary Information 3

Genes (245): TIMP2, ARL6, BBS2, OLR1, ATP2B1, PDE2A, B3GALT4, EDEM1, ESD, TERF2IP, NCBP2, NT5E, ITGB1, BBIP1, CDH4, NOS1, MAPT, CALU, DDAH1, SMARCAL1, AMFR, EIF1, CDKL2, VDAC2, RPL30, MSRB3, RGS17, RPS15A, CDKN1C, ZMYND11, RASGRF2, FZD6, DOCK3, REPS2, RPL26, HMGCL, TLE1, HTR1D, SPATA7, STEAP2, F2RL2, MYOCD, RPL3, IFNAR1, SLC25A27, PTCH1, SLIT3, EEF1A1, GSTO2, ACSL4, PODXL, ITGB3, RPS13, NPHS1, EIF2S3, CREM, ITGAX, FYN, DSG2, COL4A6, CAB39L, RYK, CDK8, SHC2, RPS6, MSH3, EXOC4, FHIT, NR2C2, CTNNAL1, CAPN2, COL4A5, ITGA6, MBP, RAC1, SIKE1, CDC16, RABGEF1, RAB27A, PARVA, IARS1, F2R, RPL10A, CD44, RPL38, NIPA1, STEAP1, HSPA9, PTPRF, HSD11B1, CYP4V2, PSEN1, DNAJC3, SCARB2, ZNF655, FEZ2, CYP20A1, CD9, ABCA1, RASGEF1A, UBE2E2, RPL5, TPM1, CLDN4, TAF12, LTA4H, CD40, CD47, IL20RB, HEBP1, TSC22D3, HES7, SMURF2, SH3KBP1, TAF1, PIP4K2C, B4GALT6, ELF4, HMGA2, CTSB, SMS, EFNA5, SLC16A2, LOXL2, DYNC2LI1, SRPK1, ENTPD4, APP, PRKD3, SMARCA1, IFT38, TGFA, MMP7, IL3RA, PTPRO, RGS9, ROS1, LAT2, LAMB1, SLC39A14, JAK3, MYL12A, ATP1A2, H3-3B, RASGRP2, AXL, NHEJ1, RPL12, STAT5B, F2RL1, LAMC1, TNRC6C, FOXL1, SLIT1, CD8A, RPS23, ADAM17, ODC1, PTHLH, EIF4EBP1, NAB1, CYB5R4, PRKCG, COL5A2, GJA1, IFNE, TGFBI, EIF3F, ROR1, WDFY2, RNF125, EIF3H, RAB3IP, ATG5, TBC1D7, DCLRE1A, ARSD, PLTP, SUPT3H, CLDN12, EIF3D, RPL7, EFNA3, HK2, PRKCH, ITGA3, LAMP2, PPARG, ACTG1, PRKCD, WIPI1, GPR161, CERS5, SLC8A1, KDSR, DSC2, RAMP2, GTF2H3, KRT34, EIF3E, UTRN, HLA-B, ZFYVE9, XYLT1, CACNG7, ATG7, RPL37, ITPR3, CBS, SLC30A6, CHRNB4, SMYD3, PLCB1, POLR1D, ALOX5AP, DDIT3, MKKS, IFRD1, GJA3, LAMC2, NIN, RPS6KA5, DPYD, SPOCK1, AOX1, RNF14, LAMA4, PAX6, PRKAG2, FTH1, FMNL2, NRG1, RPS3A, LTBP2, CD59, MAP2K5, TDP2, SGCB, MPP1, CDH3, FHL1, CHST1, ITPR2, COL5A1, RALB
Column: 41598_2021_82221_MOESM3_ESM.xlsx-Pathways_w_Genes_A549-specific-Unnamed_6
Caption: We searched wikiPathways18 for enrichment of any of our SARS-CoV-2-associated gene sets (Supplementary Data **S2**)  Supplementary Information 3

Genes (322): KRT16, BAZ1A, ZFX, PLK2, PER2, BDKRB2, BBC3, IL4I1, DLL1, MUC1, FAS, COL9A2, IFITM1, OTUD7B, PSMB8, TNXB, DUSP16, NOD1, GIMAP2, CALD1, NAGS, FRS2, SAMSN1, SGK1, KANSL1, IL24, DDX5, GBX2, MEIS1, ATP2C2, TAOK3, CYP2J2, PELI1, KDM4A, NFKBIA, CP, STYK1, ADAMTS4, ZFHX3, OPRL1, NT5C2, NET1, SERPINB2, IL12A, GPR132, PRKD2, TTC9, GSDMA, STEAP4, PAX8, CYTH3, EDN2, LTB, CASP1, PDE4B, HIVEP2, BMP2, DCP1A, PGM5, NMI, EIF2AK2, SIX4, KAT6A, GPRC5A, SYNPO, IDO1, POLR1H, GCKR, PPARD, RIPK1, MTF1, SETD5, E2F3, CLK4, GBP1, PIK3AP1, TBK1, TNFSF10, CHST3, ANKRD1, KDM6A, RBM39, CDKN1A, KLF5, ADAR, GJB3, ADM, SERPINB9, NR1D1, SLC1A3, HDAC9, DUSP8, STAM, CCL22, TFAP2A, ISG15, PIM1, ARID5B, AGO2, HSPA1L, IFIT2, IFNB1, ADAMTS1, JUNB, RNF216, SAA4, LAMA2, NOD2, FZD4, KMO, B4GALT1, BCL3, TLR3, TJP1, SLC5A1, MEF2D, SLC3A2, NFAT5, KLF10, PNPT1, CNOT12, MAFG, DUSP1, TNF, IRF1, TGIF2, CD274, PKP1, PRDM1, RCAN1, GTF2B, APOBEC3G, MAP3K8, VEGFC, CXXC4, ADRB2, CTH, BCL6, ZNF462, DHRS3, NOS3, SKIL, BST2, MX2, IL2RG, GLI2, HMOX1, RND1, RICTOR, MAFK, PML, PLXNA2, GJB4, LATS2, FOS, CASP10, NGFR, GAL3ST4, RIGI, HFE, GRHL2, PTGS2, IRF2, TNFRSF11B, TRIM5, PTK2B, PTGER2, TICAM1, TLK2, PGBD5, SLC2A12, NFKBIE, CYP2B6, BDNF, RASGRP3, RBM5, RIPK2, RNF111, PELO, SEC24A, PPP2R5B, SULT4A1, USP6NL, S100P, SPEN, SULT1C2, SSH1, DTX3L, MLKL, SPRY2, JARID2, CRY2, JAK2, SHISA5, AKAP3, CMPK2, DAB2, SLC7A5, HLA-DQA1, IFIT3, TNFAIP3, DSP, TNFRSF25, TRIM25, GDF15, CXCL10, RNF144B, DUOX2, TERF2, TRERF1, ARID4B, TLR6, TRIM22, CX3CL1, TAP1, SOX4, RAPGEF1, IL1B, REL, LGALS9, EGR1, LIFR, RALGDS, IL10RA, PTAFR, GNB4, HES1, PTGR1, PLA2G6, TGIF1, POLR3A, CSF2, TLE3, TET3, PLA1A, ITGAM, FOSB, CXCL11, G0S2, IRF6, ADCY4, PTGER4, CYP1A1, RBM12B, SH3BP4, DCLRE1C, VANGL2, BTG2, TNFSF13B, EGLN3, PSMA6, NFATC2, RAPGEF5, SLC6A9, PLK3, IRS2, IFIT1, IFIH1, CARD14, PREP, GATA3, ST6GALNAC5, IRF7, RELA, SMAD7, MCPH1, FOSL2, CREBBP, DAPP1, IFI35, UBA7, S1PR2, HLA-F, ITPKC, ZFP36, MAP4K4, RSAD2, EGR2, DHX58, RAC2, AHR, PSPH, UBE2L6, NLRP3, DAB2IP, CASP7, STAT1, NCOA6, NLRP1, KLF4, IFI16, LGALS9C, WARS1, CAB39, ASAP1, NEDD9, CSF1, SLC34A2, AREG, BCL2L13, OAS2, TLR1, TRIO, NR3C1, NCOA7, NAMPT, SSTR2, PIP5K1A, TRAF1, SYNJ1, STAT2, NEDD4L, CYLD, BCL2L14, ACTN2, SIK1, PHLPP2, THBS1, BCOR, LYN, MPZ, PER1
Column: 41598_2021_82221_MOESM3_ESM.xlsx-Pathways_w_Genes_Calu3-specific-Unnamed_6
Caption: We searched wikiPathways18 for enrichment of any of our SARS-CoV-2-associated gene sets (Supplementary Data **S2**)  Supplementary Information 3

Paper: PMC7844278 (part 2 of 2)
